Paper: PMC12397025
Source: Rummagene, which extracts columns of genes from supplementary tables. Genes are given as human symbols even where the study used another organism, and not in the table's order.

Column: 18_2025_5850_MOESM2_ESM.pdf-5-Unnamed_0
Genes (6): TAF15 GATA3 CTBP1 STAT3 STAT1 TFCP2
